Gene lists read by software from the paper's tables and supplementary files (Rummagene). Names were converted to human gene symbols, whatever the organism studied; row order is not kept.

Genes (16): CD14, CD274, CD34, CD4, CD40, CD5, CD86, CD8A, CD9, EOMES, HAVCR2, ITGB2, ITGB3, PECAM1, PTPRC, TNF
Column: fimmu-10-02935.nxml--Molecule
Caption: impediment to immunotherapy studies in dogs, the reality is different (see Tables 2 and **3**)  Cytokine reagents for dogsIL-1bIL-2IL-4IL-6IL-7IL-8IL-10IL-12IL-15IL-18MCP-1TNF-aGM-CSFIFN-g

Genes (9): CCL2, IL10, IL15, IL18, IL2, IL4, IL6, IL7, TNF
Column: fimmu-10-02935.nxml--Cytokine
Caption: impediment to immunotherapy studies in dogs, the reality is different (see Tables 2 and **3**)  Cytokine reagents for dogsIL-1bIL-2IL-4IL-6IL-7IL-8IL-10IL-12IL-15IL-18MCP-1TNF-aGM-CSFIFN-g

Paper: PMC6979257
